Paper: PMC8530482
Source: Rummagene, which extracts columns of genes from supplementary tables. Genes are given as human symbols even where the study used another organism, and not in the table's order.

Column: IDRD_28_1992041.nxml--Unnamed_0
Caption: used to prepare the thermosensitive gel. P188 and P407 were mixed in various ratios (**Table 2**)  Composition and gelation time of poloxamer mixtures (n = 3)G1G2G3G4G5G6G7G8G9G10G11G12
Genes (7): CLIC1, GPANK1, WHR1, MSH5, C6orf47, PRB3, BAG6
